Source: Rummagene, which extracts columns of genes from supplementary tables. Genes are given as human symbols even where the study used another organism, and not in the table's order.

Genes (5): ACE, AGTR1, FFAR3, FFAR2, HCAR2
Column: antioxidants-13-01457.nxml-Table_1-Gene

Paper: PMC11673385
